Source: Rummagene, which extracts columns of genes from supplementary tables. Genes are given as human symbols even where the study used another organism, and not in the table's order.

Genes (81): ACTB, AHNAK, AKT1, BMP1, BMP7, CALD1, CAMK2N1, CAV2, CDH1, CDH2, COL1A2, COL3A1, COL5A2, CTNNB1, DESI1, DSC2, DSP, EGFR, ERBB3, ESR1, F11R, FN1, FZD7, GSC, GSK3B, IGFBP4, IL1RN, ILK, ITGA5, ITGAV, ITGB1, JAG1, KRT19, KRT7, MAP1B, MITF, MMP2, MMP3, MMP9, MSN, MST1R, NODAL, NOTCH1, NUDT13, OCLN, PDGFRB, PLEK2, PTK2, PTP4A1, RAC1, RGS2, RPL13A, SERPINE1, SMAD2, SNAI1, SNAI2, SNAI3, SOX10, SPARC, SPP1, STAT3, STEAP1, TCF3, TCF4, TFPI2, TGFB1, TGFB2, TGFB3, TIMP1, TMEFF1, TMEM132A, TSPAN13, TWIST1, VCAN, VIM, VPS13A, WNT11, WNT5A, WNT5B, ZEB1, ZEB2
Column: bcr2922-S2.XLS-Ct_values-Ct_values_from_EMT_RT-PCR_arrays
Caption: bead-rosetted cells and hMAM status of each sample is presented in the Additional file **2**  Additional file 2SLN samples used on the EMT-arrays and EMT RT-PCR with calculations. A complete overview of all clinical samples used in this study. The number of Immunomagnetic selected (IMS) positive cells per sample and the hMAM status as determined by RT-PCR is listed. Then the EMT-array RT-PCR data are shown, both raw Ct values and the normalized expression data. Following this is the hierarchical clustering analysis and the different t-tests  Click here for file

Genes (79): AHNAK, AKT1, BMP1, BMP7, CALD1, CAMK2N1, CAV2, CDH1, CDH2, COL1A2, COL3A1, COL5A2, CTNNB1, DESI1, DSC2, DSP, EGFR, ERBB3, ESR1, F11R, FN1, FZD7, GSC, GSK3B, IGFBP4, IL1RN, ILK, ITGA5, ITGAV, ITGB1, JAG1, KRT19, KRT7, MAP1B, MITF, MMP2, MMP3, MMP9, MSN, MST1R, NODAL, NOTCH1, NUDT13, OCLN, PDGFRB, PLEK2, PTK2, PTP4A1, RAC1, RGS2, SERPINE1, SMAD2, SNAI1, SNAI2, SNAI3, SOX10, SPARC, SPP1, STAT3, STEAP1, TCF3, TCF4, TFPI2, TGFB1, TGFB2, TGFB3, TIMP1, TMEFF1, TMEM132A, TSPAN13, TWIST1, VCAN, VIM, VPS13A, WNT11, WNT5A, WNT5B, ZEB1, ZEB2
Column: bcr2922-S2.XLS-Normalized_expression-Expression_data_normalized_using_ACTB_and_RPL13A_as_reference_scaled_relative_to_the_average_expression_of_each_gene; bcr2922-S2.XLS-Samples_arranged-Normalized_expression_results_from_EMT_array_RT-PCR_with_samples_arranged_according_to_EpCAM_and_hMAM

Paper: PMC3236339
